Paper: PMC9586491
Gene lists read by software from the paper's tables and supplementary files (Rummagene). Names were converted to human gene symbols, whatever the organism studied; row order is not kept.

Column: v1.xml-Table_1-Associated_Gene_Mutations
Genes (11): TRABD2B SALL1 ERBB4 JADE1 FOXL1 NKD1 IRX4 MYH6 NOTCH1 FOXC2 HAND1
